Paper: PMC9634488
Gene lists read by software from the paper's tables and supplementary files (Rummagene). Names were converted to human gene symbols, whatever the organism studied; row order is not kept.

Column: Table3.XLSX-Sheet0-Gene_names
Caption: Click here for additional data file
Genes (31): LDHA TPM1 MYH1 NEB ALDOA GOT2 GPI PGM1 CKM PARK7 MYH7 ACTN3 PYGM PDLIM3 MYOM1 TPI1 PGAM2 MYH4 GOT1 ACTN2 MYOM2 PGK1 LGALS1 MDH2 MDH1 MYH2 TNNT1 TNNI2 AK1 UQCRC1 UQCRC2
